Gene lists read by software from the paper's tables and supplementary files (Rummagene). Names were converted to human gene symbols, whatever the organism studied; row order is not kept.

Genes (965): KCNIP4, RXRG, NCAPH, CYP1B1, TUBA1A, PLIN2, TMEM39A, TRIB2, AIF1L, TMTC2, RTF2, LAMA4, PELI2, WWTR1, ACTG2, THBS1, POU4F1, GTPBP4, CLIC5, FOXJ3, ITGB6, DAZAP2, CDCA5, ARL4C, LILRB2, TRIM24, LOXL2, DOCK2, CELSR3, RND3, CSRP3, PTPRC, NDUFA10, ALOX5AP, HEG1, CTSB, CD300A, KCNK2, EMP1, SPTA1, TCF4, MYC, LCMT1, SH3PXD2A, NCKAP1L, FCGR2A, CELF2, DDX23, ST8SIA2, P4HA1, CEACAM7, NCF1, CRHBP, AMN, LIPM, MBP, ABCG1, NNT, RUBCNL, MAFB, NDE1, KPNA2, TFAP2A, ARHGEF6, AUTS2, ADD3, COL11A1, ACBD4, CADM1, CACNB1, HCAR3, TRD, NPY1R, BPTF, KIAA0319, SORBS1, SYTL5, CNIH1, JPT2, TOMM34, MIS18A, MFAP3, ANXA2, ZNF280B, TCERG1, HTR7, SYT6, GNG2, CRYZ, PSG1, BEX1, ALDH1A2, TFDP2, CNTN1, CD4, EPB41L1, TK1, TTLL3, BFAR, PYGL, CCR1, WNT2, VAV3, COL9A3, FN1, PTPRO, SLC35A3, HSPA12A, RPRD1B, NDUFA9, SLC25A5, TNFAIP6, PCLO, CEP15, CXCR4, TAGLN, GPR160, SUMO1, AIF1, ARID3A, NET1, AP2B1, SST, ZEB2, RAB23, CBX5, BCAS3, SLC2A5, ITGB3, NR4A1, TTLL5, F11, MGAT1, FANCD2, NUP58, LAPTM4A, ACTL6A, PCDHGC3, TCIM, STK39, CEACAM1, GPSM1, TGFBR2, CDH11, FAM217B, RAB27A, DDX5, CERS6, BCCIP, MYB, TRIM31, ITGBL1, MYO9A, SYT13, THY1, SCN2B, SQLE, CIT, PWP2, SNX6, HUNK, COL1A2, F2R, B3GNT5, NRG1, SPON1, APOD, DUSP10, NPM1, FAP, RNF180, HMGB1, PRKAR1A, PEG10, GAB1, CCBE1, DUS4L, CHN2, CD163, AQP1, ITGA4, POSTN, CBLB, GAS1, DCK, EIF3E, BMP6, NREP, DR1, RNF24, BCL2A1, TENT5C, MYH11, LOX, BIN2, GPX2, KRR1, PAQR8, CDH13, GATA3, CHEK1, CTSL, PPIH, TARP, DAZ4, DNAJC3, GGTLC2, SLC4A3, CYBB, PIGN, FMNL2, CYFIP2, CDK18, FAM13A, PAPPA2, TOP2A, TMED10, PLOD2, GNB4, FOLH1, STAT5B, COQ4, FOXO1, ASAP1, PFKFB2, CD8B, HMGB2, ANTXR1, MVD, CDH6, DOCK8, TNFSF10, TASP1, MMP10, CD38, SPART, CLSTN1, LHFPL3, SLITRK2, PLEK, FAM167A, LCP1, RARB, GZMK, LFNG, NUP133, GLIPR1, ADAMTS5, RAI2, KALRN, CD200, MAPT, NRP2, ACTR3, ISL1, CD36, PPP1R1A, APOE, IDS, SPARC, A2M, MRPS6, JAK1, H2AC18, HMGN4, TPM1, NEO1, ESPL1, INPP5E, HECA, USP13, LDHB, CLC, CACYBP, MRC1, AFAP1, GPNMB, PTGIS, TAGLN3, ACOX2, TOMM70, PMP2, COL2A1, SLC22A3, TIMP3, ERG, LIPA, NUCLEOLIN, CDO1, CCIN, ELMO1, FBN1, GPD1L, STK26, TRIP13, CCL18, NAPG, CYRIB, FEM1C, DDIT4, CRYAB, LPAR6, TRAM2, WNT5A, LIMD1, SRD5A1, SEMA5A, AIG1, MTA1, SERINC3, ZNF432, RPL18A, GPAM, PRKAA2, SLIT2, RIF1, FAXDC2, SOX5, TCF7, MMP16, MSN, BCL2, XAGE1A, ARPP21, CEACAM6, CEACAM5, CHST10, ZNF148, TMEM31, ESCO2, PSG11, UTP20, FBXO45, TGFBI, TASOR2, DDAH1, EDIL3, CS, TWF1, PPP2R1B, CUL5, RAD21, ELL2, PHTF2, LECT2, H2AB3, SEMA3C, CCL2, ATG13, MTMR2, CHIT1, CKS2, GALNT4, ANXA1, EFNB2, CCL13, MRPL42, PLEKHB2, LDLRAD4, NAP1L1, DNAH3, DENND2B, ADM, TUBA4A, ADAM11, SLC2A14, EPB41L4B, STK4, CDCA8, CYBRD1, EVI2B, CENPE, HOXD1, N4BP1, MYCBP, CEP85L, CHAF1A, CWF19L1, LAPTM5, PANX1, PRDX3, SYNPO2, MFAP4, PDE3A, EFNB3, MAL, L1CAM, EMP3, MED12L, ACTA2, GPRC5B, STC1, DEPP1, NUP93, MNDA, SLC2A3, MTHFD1, TCL1A, EIF1AY, BAAT, PLPPR4, GYPC, GUCY1A1, SOX4, IGLL1, VEGFC, MLH1, OGN, G2E3, E2F5, HNRNPA1, BARD1, CORO1A, GABRP, XPO7, LYZ, KBTBD2, ZBTB10, DOCK3, GEM, B4GALNT1, CD3D, NDST1, MMP12, IREB2, FGR, RELN, ETV5, HAT1, PRKCB, METTL9, SLC39A10, FKBP5, NALCN, SLC1A2, GFM2, TREM1, JMJD6, ADA, CASP3, HLA-DPA1, TMPO, ADAM9, NIN, CKLF, BMP7, GNAS, VEZF1, DSC3, ITM2A, TPRKB, CR2, UBE2T, CFL2, TPX2, STOM, S100P, MERTK, RALBP1, MAP2K2, SHCBP1, APLP1, ORC3, NSMAF, ARRDC3, KDM1B, NDUFS5, WNK3, FCGR2B, SEMA3D, TSPAN7, IGSF1, TBC1D1, RRM1, RAB11FIP3, TUB, FH, SSBP2, NCBP1, KLHL3, PCP4, F13A1, PLAGL2, QKI, SESTD1, SNRPN, FPR3, ADAMTS1, CYP2E1, MS4A8, PSG3, IL2RG, CLEC5A, FAM241B, NEK2, ZMYND8, FCGR3A, COX7B, FYB1, MAPK13, TMPRSS4, CCNA2, CAV1, CAPZB, SUPT20H, HS3ST3A1, CTSE, KRT4, STXBP6, CNBP, ADA2, SPATC1L, IGFBP1, CYYR1, DCBLD2, RPS4Y1, RNASE6, TMCC3, ZFAND5, RHOBTB3, TNFRSF11B, FGF11, AREL1, KCTD10, IGSF3, MS4A7, REG4, CD37, SAMSN1, GMNN, MTHFD2, ASPN, FMOD, WDTC1, CD8A, GLDN, CCN2, KIF1A, MCM6, KLF7, AFP, PTPN7, VCAN, NUP37, DNAJB1, KDM5D, PLD1, ATP6V1G1, HEPH, TGFBRAP1, ZMYM2, MZT1, UBIAD1, FSTL1, PDE1A, TYR, DKK3, ZNF134, AURKA, REEP1, AEBP1, BMAL1, CDV3, FNDC3B, CBFB, GRIA1, HERC2, SACK1D, POPDC3, PDE5A, FSCN3, HYCC1, TRIM2, RGS1, TP53RK, TENT5A, HNRNPU, GJA1, ZMAT3, SPAG9, HNMT, AGO2, SMC1A, CXCL9, CD47, SALL2, PCDH7, DUSP16, RPIA, MCM5, EXT1, RFC4, GPM6B, SPP1, EFCAB11, CNTN3, GDAP1, ZC3H6, INTS13, RC3H2, ESR1, PLA2G7, YWHAZ, SYTL2, SRRT, SLC39A3, SLC7A11, RBMS3, GTF3C4, CPA3, ALKBH1, CCDC6, CCT4, NLGN1, CTSD, LEMD1, MCAM, EIF3F, TMEM237, PLK1, SERPIND1, ABI2, XPO5, HMGN1, SMARCE1, NRCAM, GPC3, TTLL4, GFRA1, HEY1, DKC1, OLAH, MAPK8, EPHB1, CALCRL, H2AZ2, VKORC1L1, NDFIP2, ITGB8, BUB3, MAD2L1, HCLS1, COL6A3, SNAI2, NCAPG2, SCGB3A2, GIGYF1, MLF1, KIF14, LMCD1, TDP2, MLANA, BPI, ENPP1, ARG1, PXDN, IFNAR1, PNRC1, STK24, TRAK2, ITGAV, C1orf35, SRPK1, TRIM8, GATAD2B, EMB, MRPS35, CENPF, SDC2, RAB27B, C3AR1, MRPS15, NXPH3, BUB1, MYH10, ATAD2, PGAP1, RAPH1, NRXN2, IMMP2L, DYNC1I1, SYNGR1, CDH2, PTBP3, DSEL, SNTB1, MUC13, DZIP1, LRFN5, HLA-DQA1, SFRP1, BMP2K, CD44, EXOG, EIF4E, ESM1, SORBS2, SORL1, COG4, PCDHB5, PCNA, ATP6V1A, CPXM2, FABP3, ILF2, MX2, HPS5, RHOXF2B, BEX2, MS4A4A, DCTPP1, LEF1, S100B, MGP, MBIP, COL4A1, PCLAF, PRKACB, LRP2, GNGT2, HPS4, ACSL6, ABCB8, IL7R, CDK6, GLRB, LOC389831, PFDN4, STMN1, SLA, UAP1, LUM, EEF1E1, SSH2, ID4, PATJ, FOSL2, E2F1, NELL2, COL5A2, PLXNC1, GRM8, TUSC3, CDC6, TIMP1, HBZ, RPA2, TRPS1, EFEMP1, TMEFF1, EIF4A1, LBR, CPEB4, RGS5, CDC7, SCUBE3, TSC22D1, CPB2, NLRP2, TOX, PKIB, RHOJ, DPPA4, GCA, ELOA, MITF, PREX1, FABP7, LY6G6C, ATP2B4, TSPAN5, PROSER1, CCDC80, HMMR, FASN, KCNT2, PRSS23, HSPB8, GRK3, GABRG2, SERPINE2, ROBO2, IKZF1, WNK1, LITAF, NR3C1, CDH17, PSG5, GALNT3, LDB2, GSTM5, PAPPA, GULP1, CCL11, SERPINA5, FCER1G, IGF1R, H2BC21, ENO2, DHX57, TRDMT1, ACIN1, COLGALT2, SLC15A2, SCD, LCP2, CDC45, CPSF2, KRT5, LRP8, CDH4, FERMT2, MALRD1, NKX2-1, IPCEF1, UBAP2L, UTRN, PXMP4, RPS3A, IPO5, LTBP2, DEPDC1B, BRD3, S100A11, COX20, GFM1, GSK3B, CSE1L, ZIC2, SHOX2, PIK3CG, P2RX7, FBLN2, CRYAA, ART4, AKAP6, LGR5, TF, DLGAP5, LLGL1, JCHAIN, ADD2, MAP4, SLC14A1, BIRC6, CD53, PTPRD, THEMIS2, SLC12A2, LPL, XK, UBR5, CFAP47, PIK3R4, TFCP2, KCNJ10, DENND4B, CCNF, PEG3, IRF8, PALM2AKAP2, MYOCD, NAP1L3, REPS2, ALDOA, CYTIP, INTS6L, RAB8B, PRUNE2, DRD2, CYB5B, SELENOP, BUB1B, ZKSCAN8, MAP4K2, ARHGDIB, MEOX1, FOXD1, ZNF704, PPP2R2C, RALGAPB, CDKN2C, SPRR1B, CKAP5, MAF, CADPS, FNBP1, ADAM12, SLC40A1, ERAP2, KARS1, CCL7, TMEM121B, MYO5A, LTF, TYRP1, EVI2A, SLC36A1, KATNB1, NDST3, DEFA1, PRLR, SPMIP5, IRAG2, ZNF117, MED21, ENPP3, PRELP, MMAA, CD109, PCDHA6, PIK3CD, MSH2, ACLY, MPP1, HSPA1L, PRICKLE1, DACH1, FTL, CP, LONRF2, SLC34A2, CPA4, BCL11B, BHMT, RAG1, EFNA5, UBE3A, TMA16, SPOCK1, CTNNA1, KAT2B, ERO1A, OTX2, WIF1, CEP170, IFI16, CYP4Z1, ITGA6, IGF2BP1, IL23A, SLC25A32, ELOVL5, PXK, UGP2, PGK1, SYNCRIP, DHX9, ATP1A3, FRS2, WIPF1, BNC1, RIOX2, OSBPL10, VIM, CAPN6, ZNF93, MYEF2, MAT2B, SERPINA3, FRMD6, KRT6B, CLIP4, LIN7A, DTL
Column: pone.0016636.s003.xls-Table_S3-Unnamed_1
Caption: and MAF. Similar results were obtained using SAM with a non-parametric, Wilcoxin rank-based analysis (**Table S3**)  Ranked list of significant (FDR<0.005%) SAM genes (Wilcoxin rank) upregulated in CLM vs. primary CRC and normal liver.(XLS)  Click here for additional data file

Paper: PMC3044708
